Paper: PMC7596479
Source: Rummagene, which extracts columns of genes from supplementary tables. Genes are given as human symbols even where the study used another organism, and not in the table's order.

Column: OMCL2020-1208726.nxml--Gene
Caption: 2-ΔΔCt method and were normalized to GAPDH levels. The primer sequences are listed in **Table 1**  Sequences of primers used in RT-qPCRGAPDHNrf2HO-1NQO1GSTA2PPARαCPT1SCDNF-κBIL-1
Genes (7): GAPDH, GSTA2, HMOX1, IL1B, NQO1, PPARA, SCD
